Gene lists read by software from the paper's tables and supplementary files (Rummagene). Names were converted to human gene symbols, whatever the organism studied; row order is not kept.

Genes (120): RLF HAL FBXO24 IGF2BP1 LHX4 DYNLL1 HTR3D NSRP1 TPCN1 CASTOR2 IL10RA L1CAM HMCN1 RNF151 GSTM1 NFAT5 ITGA3 VPS33A GATAD2A ZNF106 PPM1M UBE2G2 SAP18 CLEC4D GSR IKZF1 UBA6 GGNBP2 DDB1 CAB39 ZNF296 OTOF IAH1 TRIM43 RESF1 MAMSTR ELF5 UQCC2 MT2A SRSF7 PTPN13 TNFSF12 SLC22A11 IGF1 LYZ TEDDM1 MNAT1 NRBF2 SET WARS1 CHAF1A IQCK PTPN3 NELFA CCL19 IL38 P4HA3 RASSF5 SGCE HNRNPA1 GRIN2C KAT5 GAGE2C UBE2I PTPN23 SEPTIN9 BPNT1 INPP5A EP300 CYP2R1 FOXC2 POU1F1 RBMX2 CTF1 ARNT ASPN PIGO ARNT2 ITGA6 ZG16B NPM3 ANXA5 DESI1 SYT3 CBR3 PECAM1 RBM12 SSU72L2 TNFRSF10C ZFX NUP54 SAE1 H2BC1 ZFP37 GH2 SF3B1 GAN PLEKHH1 GUCY1A1 KDM5A GART SSU72L1 TENT5A SDCCAG8 SETDB1 HDAC1 FGF22 ACTN1 ATF7IP PRR14 FAM234B STAT2 PDE10A BCAR1 NOVA1 SOX15 TARDBP APOBEC4 CHTF8 H2AB3
Column: epi-9-1280-s04.xls-128_validated_factor_hits-Unnamed_2

Genes (11): CASTOR2 TRIM43 TENT5A RBM12 TEDDM1 RBMX2 PLEKHH1 RESF1 GGNBP2 FAM234B IQCK
Column: epi-9-1280-s01.xls-List_of_unstudied_candidates-Unnamed_2

Paper: PMC4169020
